Paper: PMC12721125 (part 133 of 164)
Source: Rummagene, which extracts columns of genes from supplementary tables. Genes are given as human symbols even where the study used another organism, and not in the table's order.

Column: peerj-13-20467-s006.xlsx-c5_go_v2023_2_Hs_symbols-Unnamed_738
Genes (213): KIT, SARS1, TMED2, TPD52, S100A11, PBRM1, RFC4, RPL7A, ZFYVE26, LEP, STARD9, RAB3GAP1, KRT28, MYSM1, NSFL1C, SAMSN1, PTX3, IER3, TFAP2A, MRPL4, TRAPPC6A, S100A6, PHF14, SLC6A18, NIN, KIF17, HYDIN, SLC27A5, MCMDC2, HTR6, RORA, OR12D2, TACC3, TSC22D4, TADA2B, TM9SF4, SYNPO, PKIG, SIN3A, PLD4, TTLL1, KRTAP5-4, LYN, TTC12, OR2L5, MEN1, MCUB, PER2, PDGFD, SRR, WNT10A, RPS8, SOX9, IL7R, KYAT1, SEPTIN3, LEPR, PDZD7, ZCCHC9, KMT2C, INPP5F, GCKR, PLCG1, NODAL, IP6K3, SKIL, PDLIM5, WASF3, WNK1, NLN, SIRT4, PURA, NLRP1, SLC35D3, ITGB3BP, NDRG4, PTPN1, PLA2G2D, NACC2, TAL1, UBE2I, POLR1C, SDC4, YME1L1, UBE2C, NRG3, RGN, RAB11B, NOTCH1, TAF11L10, RPS6KC1, PHACTR4, MMD, PFN3, VCY1B, SRD5A2, RPL39L, RFX4, NIPSNAP2, HTR5A, POLR1D, TNF, RPS6KA3, MBD1, XRCC5, SF3B5, HMGA2, NANOG, OVOL3, MCRS1, MYH6, LZTS3, SETDB1, TUBB4B, RAB40AL, TMEM102, PELO, PRICKLE1, NUCKS1, HOXA1, PROM1, MARK2, IL38, TGFBR2, SYT9, NHP2, NIPAL4, NAE1, MNAT1, SCGB1A1, NPY1R, LPIN1, TNIK, TARBP2, ROBO1, SPAG11B, LRRC7, RPS27A, SCIN, GNL3, MPV17L2, SOX7, SAE1, SIGLEC1, PSME2, TGFB3, TBL1XR1, OR8K5, IDH3G, LOX, SGPL1, PCSK1, SERPINB4, SCNN1D, PLA2G2E, TIRAP, SCN4B, DDI2, HTR3D, OGG1, ITGB2, MAPT, OSGIN1, INO80B, MAP10, TLR9, SIRT1, TNFSF4, TAOK3, RTEL1, PHLDB1, IHH, HDAC1, SEH1L, TNFSF11, ILK, SUFU, VTCN1, SPTB, KCTD8, OR8U3, TREX1, MAP2K1, PRKCZ, XBP1, PKM, RHOA, LONP1, MTCL1, MARCHF6, SEC61A2, TIAM1, PUM2, IL12B, XDH, SMAD2, RAB15, SNAP25, MOBP, IL17RD, IFNW1, SERPINF1, SMURF1, KCNJ10, RORB, RPS3, UVRAG, MAD2L1, IFNA8, TRIB1, LRIT1, NLRP2B, RAB6B

Column: peerj-13-20467-s006.xlsx-c5_go_v2023_2_Hs_symbols-Unnamed_739
Genes (214): HDAC2, TADA3, MTERF4, PUM3, KCTD9, PLN, IPMK, PUS7, NPY2R, XRCC6, TIAM2, TDG, RPL13A, PLA2G2F, RHOB, ZCRB1, THBS1, PFN4, UBE2S, MBD1, IL12RB1, LOXL2, LRIT3, PLCG2, WASL, IFFO1, MYH7, ROCK1, TSKU, RAB8A, RHBDD1, RSL1D1, SIGLEC16, MATN1, MBD2, TTC21A, MND1, IL1R1, NAGLU, MDFI, PEMT, PDZD7, PENK, RUBCN, XIAP, LONP2, RPS6, UBE2D1, RFC5, HMGB1, STOML2, HTR6, KIF19, NOX1, SETDB2, INPP5B, SETX, HOXA10, SPAG16, SIRT2, NUFIP1, VAC14, PIBF1, NINL, SERPINB9, PDGFRA, MPIG6B, INAVA, POLR1D, SEPTIN4, NNT, TTLL11, OR12D3, TRIB2, HTR3E, PI15, MADD, SPTBN1, PBX1, PSME3, RSPH1, NT5C, WNT2, YOD1, GCLC, MRC1, S100B, KYAT3, SLC38A1, SELE, PUM1, TAC1, SEMA4A, NRP1, TM4SF5, SLC28A1, LYPLA1, SULF1, SMYD1, OR8S1, TMEM160, SCNN1G, LRPPRC, OR2L8, TAF1D, RPS6KA4, POLR1E, MAP2K2, INS, MMD2, TMBIM6, IGF1R, PLA2G2E, SNAP29, TREX2, PCSK9, SCN5A, SH3BP4, ITGB3, INPP5K, NKX3-1, PLA2G10, TGFBR1, SCN11A, INO80C, RORB, SAV1, VPS51, WAS, IARS1, TRAPPC6B, LGALS13, SASH1, OGT, SEPTIN6, LEPROT, SREBF1, IFNAR1, METRNL, GNL3L, HTR7, TBX15, NDUFS7, IL9, ZMPSTE24, NAF1, MAP1A, RAB17, RPS27L, KRT3, SOX8, CNOT12, NOG, TBC1D24, TMED3, RAB11FIP2, NANOGNB, PER3, KCNQ1, WNK2, NLRP10, TFAP2B, YAP1, MRPL40, LRRC8A, SRSF10, PRKD1, OSGIN2, PROP1, KITLG, PARK7, RAC3, TNFAIP3, RHOA, PRKAR1A, MERTK, SIRT6, TUBD1, KMT2D, SAMSN1, MCU, TMEM131L, KRTAP5-5, RPL3L, PHLDB2, NCOR2, TARDBP, SARM1, MACO1, NIP7, RPL7L1, PTPN11, RAB40B, SGF29, OR8U8, PKMYT1, ITGB4, RPS9, MCUR1, SEC61G, TNFSF18, IKZF1, S100A10, NIPSNAP2, TAF11L11, SYNPO2, SIRT1, IFRD2, TNIP1, SP100, SLC19A2, SLC6A19, TNKS, SMAD4

Column: peerj-13-20467-s006.xlsx-c5_go_v2023_2_Hs_symbols-Unnamed_740
Genes (217): HTR7, KHDC4, TNRC6A, NLRP6, INPP5E, IKBKB, RTN4, LYSET, RPP14, INCENP, TTLL13, IAPP, KYNU, TBX21, SYNPO2L, SPAG17, PIK3CA, PI16, SARM1, POLR1F, YES1, GPD1, SCX, PKN1, SFRP1, TAF1, SEC61A1, POLR2C, SEPTIN5, SEC63, THBS4, NANOG, TMC8, PRKD2, SNAPIN, S1PR1, PLA2G15, PGAM5, SRF, IL12RB2, PRKCA, NME7, SLC38A3, TM6SF1, PDCD4, SCN9A, TDP1, RAD1, ROCK2, IL1RAP, SST, WDR11, TBX18, MEX3B, PTPN2, RSPH4A, HOXA13, HMGB2, PYM1, INSL3, RAB11FIP5, TRIR, GCLM, OSM, SNAI1, NOX5, RPL3, KCNQ3, TRAPPC8, THSD7A, PURA, TRAF3IP2, OR8U1, OR2M2, SLC29A1, RAB40C, SVEP1, PSME3IP1, NAGLU, WDPCP, PLOD1, STRA6, NKAIN1, TMIGD2, IARS2, LOXL3, PICK1, IFNW1, RUFY1, SOX9, OLA1, RFWD3, LRRC10, MBD3, HDAC5, MOS, LRRK2, SCN7A, MTM1, ITK, SF3B1, IL10RA, TMED4, LPA, PASD1, MBD1, TAP1, NOB1, UBXN2B, MDK, PUM2, TTC8, WNT4, SIRT2, MSN, PHACTR1, MAP1B, HTR4, SLC22A14, PLA2G3, PFN1, RABGAP1, TRIB3, RORC, PDGFRB, NKX6-1, SASH3, INO80D, LEPROTL1, OR8U9, METTL3, IFNAR2, OR13A1, TNNI3, XCL1, NOD2, SMCR8, NT5C1A, SBK1, INAVA, ZCWPW1, NLRP2, SELL, SIRPA, RHOA, ZC3H12A, IFT74, PER1, SHARPIN, SPTBN2, YIPF6, SPAG5, TFAP2C, MCUB, NRP2, NOS3, RPS6KA6, PCID2, TMEM177, LGMN, KMT2E, IPPK, TP73, TACR1, NANOGP8, MAGEE1, ZNF16, MEF2A, MBOAT1, KIF1A, TAF11L12, SIRT6, MMP14, ITGB5, INS, RRAS, UBE2D2, RPS28, SETD2, SLC6A2, SCG2, PLCL2, RAB18, NECAP1, MAEA, PLA2G2F, NPY4R2, MPL, PEX14, RPS6KA5, MYH9, WNK3, RILP, PROX1, KRT31, SERPING1, TNFSF4, OGT, LRRC59, MGARP, SLC10A1, MAP2K3, KLF10, TIMP1, RPS6KA2, MRPL41, TNFRSF11A, ZER1, VAPA, IFT56, KRTAP5-6, SERPINB12, SH3GL2, TUBG1, NCOA3, TBXA2R, RHOJ

Column: peerj-13-20467-s006.xlsx-c5_go_v2023_2_Hs_symbols-Unnamed_741
Genes (211): ING1, PHF10, IL13, RUFY3, GCSH, RGCC, SETD2, MSGN1, SGK1, NPM1, IFNB1, MRPL42, PHGDH, SEPTIN6, MAP2K5, MOV10L1, RPP21, WDTC1, IFTAP, SRSF4, TM9SF1, ZAP70, INSIG1, NLGN3, OR13C2, HTR5A, ITGB6, RAB44, NANOS1, SLC22A16, SCGB1A1, KRTAP5-7, RPS16, LPAR3, TACR1, PLA2G1B, THPO, RACGAP1, MAEL, MEF2C, SERINC3, PRKCD, SMPD3, SLC4A8, RUFY2, OPA1, PI3, TTL, NLRP2B, SELENON, SP1, NLRX1, NPY5R, SPTBN4, RAN, UBE2D3, SHH, SIRT1, ROR1, MFHAS1, HTRA1, RIN2, RAB20, OR2M3, TNFRSF11B, LRRC8B, NDP, RSPH6A, PCLAF, PFDN5, SYK, NOTCH1, PRLR, POLR1G, RPS6KB1, SDC2, TTK, MYL2, WNT5A, TRAF6, PTPN22, TTLL3, INPP5K, ZFP36, TACR2, QARS1, RPS29, TAF10, SIAH1, RPH3A, PSMF1, SGF29, MBIP, NOS1AP, PUS7, TSEN2, PLA2G3, NSMF, TNNT2, TIMP2, POLR2J, ING2, SEMA4D, TMEM186, MAP1LC3A, PER2, LHB, SPAG4, IFNA2, ZBED2, TNC, KPNA6, LYST, MEP1A, STX3, LRRC59, PIEZO1, SPATA7, OLIG1, GPD1L, HMGN5, PLA2G4A, OSTN, NAT10, TFAP2E, SLC12A2, WNK4, LRIG2, KLF13, LRSAM1, HDAC6, MICAL1, NANOGP8, STAT1, SETD1A, UIMC1, SCN8A, DRC11, ZNF207, ITLN1, IGF1, NECAP2, MCF2, MAGI2, PATZ1, HOXA2, PRRX1, SLC29A2, MTMR2, TAF11L13, INSR, IBA57, OR8U3, PDPK1, TBX2, WDR1, RAB1A, TPBG, SIX1, ZFAND2A, PDE12, PLD2, NT5C1B, SLC6A20, SETDB2, RICTOR, TBX6, WDR37, TDP2, RPS6KA6, IL1RAPL1, PIK3CB, PURA, SCARA3, INO80E, KRT32, TNRC6B, RILPL1, SNAI2, TAPT1, IKBKE, RSPO2, SCNN1B, KIF20B, RRAS2, LACRT, TRAPPC9, MSTN, KCTD11, TNIP1, NOP53, SNCA, KIF14, TRIM21, TCERG1, TULP1, MMP9, TMED5, MEA1, TMCO1, SKP1, PGAP1, NKAIN2, SART3, LFNG, SACS, PLOD2, THSD7B, ZCWPW2, NOC2L, SELP

Column: peerj-13-20467-s006.xlsx-c5_go_v2023_2_Hs_symbols-Unnamed_742
Genes (211): PLAUR, NOC4L, TMEM106B, SLAMF1, RTN4, OR8U8, PUS7, KDM1A, MSX1, TMED6, INPPL1, RAB20, TFAP4, OR13C3, GDA, IGF1R, LRRC8C, OXT, IDO1, PLA2G2C, SLC16A1, RGN, TAF11, NBAS, NOS1, TBATA, RSPH1, SLC6A3, ZFAND2B, UBE2D4, MAL2, LRP1, PLA2G4A, MED1, SP100, RUSC1, ZG16, TRARG1, TMEM223, MOB1A, TRIM22, IL15, PHOX2B, SLC29A4, TICAM1, WHAMM, RAB38, MGLL, QKI, PHF23, ZBP1, TNIP2, PHB1, PIF1, SCIMP, SENP1, MSX2, HOXA3, PAX1, SERINC5, TTLL4, SPCS1, TAF11L14, LPL, MICALL2, PDE1B, SULT1E1, NDRG4, PHACTR4, RPS27, TBC1D24, PSEN1, TULP2, SCUBE1, SLC25A31, SCN9A, SHTN1, TACSTD2, LAMP2, RSPH9, PTPN6, DRC11L, NTF3, TJP1, TP53, OR2M4, TELO2, XYLB, UNC119, ZDHHC21, PRKCQ, TNF, SYNJ2BP, PLA2G4B, SCIN, PTEN, SRBD1, IL1RN, PYM1, LHCGR, NECTIN1, RAB4A, NR0B2, SCFD1, IGF1, INSR, PRMT1, ING4, PDCD6IP, IFNE, IFNA7, OST4, LRRK1, NT5C2, NOTCH2, PIK3CD, IKBKG, TBX20, PLEKHA1, ITPK1, POLR2J2, NME4, TNRC6C, TMBIM1, SAMD8, MRE11, ZDBF2, TTLL1, SEC24B, NPNT, MELTF, RPP25, RPS3, TNFRSF13B, SEPTIN7, ING2, HTR6, SETMAR, NANOS2, SFRP1, ROR2, RPS6KB1, POLR1H, RLN2, HTRA2, ZBTB1, MIF, INTU, LARP7, NLRP3, SESTD1, ZNF655, MTX1, TTN, MBTD1, SKIC8, MAP1LC3B, SPAG6, PLOD3, STAU1, KRTAP5-8, MAG, MRPL43, OLIG2, LYVE1, MCOLN3, NKAIN3, KIF25, ITGB7, INPP5F, MYL3, WDR47, OR9A2, LRWD1, SAA1, RSU1, TPD52L1, SEMA7A, WNT4, SFPQ, SH3RF1, SLC51B, RAD51D, LGALS3, TCF7, RIPK1, HDAC7, TIMP3, PIK3CA, SNX10, SNAP23, NCOA1, PER3, SNW1, TSEN34, WNT7A, MAP2K7, SKP2, KRT33A, HMOX1, RAPGEF2, TCF12, KLHL25, KIF24, MEP1B, PELI1, MBOAT2, GPHN, SRSF6, RILPL2, NLRC4

Column: peerj-13-20467-s006.xlsx-c5_go_v2023_2_Hs_symbols-Unnamed_743
Genes (214): IL2, TRIM34, NLRP4, INHBA, TMEM242, TAF11L10, SRPX, TBX21, SST, TTLL5, NR1D1, RTN4, ZNFX1, SIN3A, PAX2, METTL21C, RAE1, LRP8, SFTPA1, OR13C4, SLC6A4, SPCS2, SENP2, ROS1, PHF6, MAP1LC3B2, LIAS, NEUROD1, LGALS9, IRAK1, PLA2G4C, SAR1A, SH2B1, MYL7, YES1, HOXA4, HNF1B, SCN11A, TRDN, MOB1B, SPACA1, KIF9, OR2M5, S1PR1, ZBTB7B, TUBA1A, XBP1, RHNO1, RPS3A, GPN1, TCF20, NOL10, MFN1, SKP1, NECTIN3, PIK3R1, SPAG8, RTN4R, RTTN, IGF2, HACL2, SLC16A3, INS, PDE2A, OLIG3, TMEM106B, NNT, SEPTIN8, KIF26A, MSX2, RAB39A, TMEM165, MTX2, SH3RF2, QARS1, NKAIN4, NOTCH3, NOS2, RNF144B, NT5E, WHRN, SCRIB, RNF207, SNAP25, MAP3K10, STAU2, SLC2A1, TOB1, KRTAP5-9, ZDHHC7, MT3, RPP30, M6PR, UBE2E1, SLC16A10, TIMP4, HTRA3, USH1C, WWOX, SERPINA5, TCIM, NLRP1, PIK3CA, SAE1, MINK1, RAB4B, LAMP3, INHA, SLC10A1, WDR62, IGF1R, INSIG1, MCF2, POLR2J3, PLA2G4B, MDGA1, RNF186, TAGLN2, RPS6KB2, NBN, ZMPSTE24, RSPH6A, PAK2, SEMA3A, SFXN1, SFTPD, SP110, PLPP4, TH, TENT4A, PGC, SCNN1A, MAP1A, SOCS1, OSTC, PTPRC, PHIP, KDM4A, LRRC8D, PTK2, PRKCZ, PSG9, LRRK2, OR8U9, TNFRSF17, KLHL6, LBH, TUBA8, SEC14L1, TFCP2, GDE1, MGMT, MRGPRX2, NTN1, NR1H4, TAF11L2, SLC26A3, TULP3, SLAMF6, KRT33B, ITPKA, PLCE1, ZBTB1, PWP1, IL17A, MAGEA3, SLC6A1, PICALM, PLA2G2F, HDAC9, RARA, RPS29, IDO2, IQCJ-SCHIP1, TNIP3, TIRAP, MCM2, NRAP, RPS6KA4, SULT2B1, RAB21, PDE3A, LRG1, TLE6, ZNF830, TRAF2, TAB1, PTCD2, PIK3CG, TBC1D30, PLP2, ZDHHC15, MEI1, PHB2, ITGB8, TSN, LSG1, IPO5, SCYL1, POLR2A, NCOA2, TIPE2, TRAF3, QRSL1, SFRP2, MLIP, HTR7, MRPL44, TMED7, OR9A4, SHPK, NANOS3, PGF, IFNG

Column: peerj-13-20467-s006.xlsx-c5_go_v2023_2_Hs_symbols-Unnamed_744
Genes (209): ITPKB, SLC17A9, TRDN, LAPTM5, TXNDC15, NT5M, NTNG1, HTRA4, LTBP2, RARB, SCN1B, PIK3R1, POLR2B, RIF1, RPS6KA5, ONECUT1, IPO5, SEMA3B, RPS2, ZBTB20, TMEM175, RPS6KC1, PDGFB, RUVBL1, HTRA2, MOB2, TIPRL, SHB, ITGBL1, STMN2, NR1I2, OR13C5, TMEM65, OR2M7, PRKG1, MAP3K11, PTGIR, PGK1, IFT20, SPACA3, SLC16A2, IFNGR1, ZEB1, IL17F, INPP5F, SVIL, NOTCH4, SH2D1A, INSIG2, LRRC8E, MICOS10, PLA2G4C, MACF1, XCL1, HNRNPK, WNT11, TSNAX, RNF157, NEUROG3, NCK1, PLPP2, RAB7A, TOMM70, TREM2, QKI, NBAS, MGST2, PON1, KLK3, NCOA3, RACK1, SKP2, PHLDB1, MMP2, RTN4RL1, RPP38, SERPINF2, PLA2G3, KIF27, PHC1, TLN1, GPN2, GDPD1, PINK1, TMED9, TERB1, PTPRJ, PTK2B, SLC6A5, TP53, TNFSF11, INHBA, IHO1, SNAP29, PYCARD, NEDD4, SLC12A3, MUL1, RAI14, SENP3, TCP11, NLRP6, RAB22A, KRT34, HES1, IFRD2, PTCH1, TTLL6, ZNF418, SFXN1, TAF11L3, TMEM138, IRS1, RUFY3, NLRP12, LIMA1, ZDHHC20, SLAMF9, LRRK2, SCYL3, TBX22, TRAF4, SH3RF3, KRTAP6-1, KIFAP3, ZC3H12A, MRNIP, NKX2-5, TCF7, TAF11L11, HOXA5, NOS3, PHGDH, RAB5A, SLC26A6, PARK7, MCRS1, SAR1B, TRIM38, TBC1D31, IMMP1L, LGMN, ZW10, MYLK, PLPP6, SCNN1B, SPAM1, SPCS3, PGF, MRPL45, OVGP1, NR1D2, WDR89, RPS4X, MFSD1, KEL, MAP1B, LRP2, USP16, LYN, NOL6, SIPA1, PICK1, UBE2E2, SAMD9L, IL18, SRPX2, TAGLN3, TUBB2B, TNFRSF13C, SAC3D1, RNF213, SLC2A10, LBHD1, MTDH, RPTN, OR9G1, SEPTIN9, SOCS2, PLCG2, IL20, MDGA2, NRP1, PLA2G4D, SFXN2, SIGIRR, SELENOS, PAX3, IQGAP1, SAPCD2, TFCP2L1, SP140, PDE3A, SDC4, ZAP70, TUBB8, MAP1LC3C, MAGEA4, MCM3, MKKS, NOA1, TMEM108, TLR3, SSTR1, MEI4, IGF2, SLC6A4, IRAK2, TAFA5

Column: peerj-13-20467-s006.xlsx-c5_go_v2023_2_Hs_symbols-Unnamed_745
Genes (209): SELE, SSTR2, OR9G4, IL18R1, IQGAP3, SENP5, SHOC1, IRGM, NR2E3, PGLYRP1, RALA, WNT3A, SEMA3C, KLK5, IMMP2L, RUFY3, ZEB1, STATH, MOB3A, SIK1, MTOR, SPANXA1, TMEFF2, GPN3, NBDY, IGF2R, IL17RA, RPS27L, IFNGR2, NF1, PIP4K2A, RNF31, HEXB, TTLL7, MDK, PLA2G4E, TCF7L2, RNF4, MYLK2, POLR2C, MRPL46, ZNF683, STRN, TAF11L4, TFDP1, RPS6KL1, IRAK3, SP140L, NTAN1, PYCARD, NCOA4, GDPD3, RNH1, SLC2A3, TRIAP1, MICOS13, PRNP, OR2S2, LRRK2, SFRP1, UBASH3B, PIK3R2, SLC7A5, NOTO, OR9A2, INPP5K, TLR4, NOC4L, ZNF598, TBX3, SMCR8, HYAL1, RPS4Y1, NLGN3, LARP1, USP26, MAGEL2, SLC18A2, RAB5B, NR1H2, PYDC1, IFT80, TAF11L12, HOXA6, SGPL1, SBF2, NLRP9, TMEM25, MAP1LC3A, SCNN1D, PTEN, INHBB, LIPA, ITPKC, UBXN10, PHLDB2, WHRN, RARA, TNFSF13B, TREML2, XDH, LYRM2, TUT4, PTK2, TRA2A, PITX3, SASS6, SLC6A6, RXFP2, TRADD, PLSCR1, MAGED1, KIF3A, RACK1, MAP1S, SLC75A1, SFXN3, PON3, NEDD9, SCRIB, MAP3K12, PLK1, IK, SLC16A1, OXSM, S100A11, SH2D1B, PARP16, PLA2G4D, PDE3B, MLPH, MVB12A, SAPCD2, PHLDA2, IGF1, SYP, KRT35, RRM2, TMEM150B, RPP40, SLC11A1, RAB23, LRP3, SIRPA, IL21, TUBB3, NLRP2, SAR1A, TMBIM6, NOX4, PHB2, SNAP47, HOXA13, RPS6KB1, NCK2, LTA4H, PAX4, TAOK1, TERB2, TRIM49, TMEM70, MSH2, SERPINB4, KRTAP6-2, KHDC3L, PTPN1, MCM4, LDB1, SOCS3, ZFP36, NTNG2, TBC1D7, SHARPIN, PLPP3, ZWILCH, ZCCHC3, SLC6A17, SEMA3A, TRAF6, MEIG1, TMEM178A, SIX1, PLA2G4A, SLC26A8, SFXN2, TCP11X1, QRSL1, INTS3, SPACA4, KIRREL1, LGR4, ONECUT2, MTHFD1, ITPKB, PHC2, TAL1, NOL7, UBE2E3, MMRN2, MICA, IRS2, RLF, NUDC, PDGFRB, LYPLA1, SPDL1, RAX, TNFRSF14, TMEM129

Column: peerj-13-20467-s006.xlsx-c5_go_v2023_2_Hs_symbols-Unnamed_746
Genes (210): SEMA3B, SLC2A14, MAP2, PIP4K2B, IQSEC2, NTRK3, HYAL2, TBX6, KRTAP6-3, SASS6, PJVK, IGF2BP1, KRT36, QARS1, RPS4Y2, SSTR3, WLS, PLPP3, TUT7, CDC50A, PAX5, SLC2A4, LRP4, TBX1, NUMA1, PLPP6, PICK1, MRPL47, TMED2, MEAF6, LIF, RNF34, NR4A3, RMI1, GDPGP1, SHFL, TAF11L13, ZDHHC12, TRA2B, RARA, MTR, MOB3B, NLRX1, RBBP4, SDC2, POLR2D, PLA2G4E, MSH4, RARS1, SENP6, MYLK3, ZFP36L1, XIAP, SELENOS, SLC18A3, RNF5, ZP3, ITFG2, IZUMO1, SLC9A1, HOXA5, SFXN3, LSS, KLHL12, MDM2, NMUR1, TRAF3, PHF24, INS, HGF, MCM5, IRAK4, PLA2G4B, KIAA0319, SEMA3D, NTHL1, KLK7, TERF2, RAF1, SNAPIN, PAICS, TNFSF14, SAR1B, MEIKIN, S100A7, ZFAND1, SHMT2, TRAF7, NR1H3, SERPINB9, TMOD2, SLC6A7, SMURF2, USP29, RPS3, MX2, SLC2A10, WNT4, ING1, OR9A4, GRHPR, MAL, PHC3, ZNRF1, SPACA5, PHLDB1, PGLYRP2, PTF1A, SOCS5, SLC1A1, RTL3, IFNK, PTPN22, TCTA, HOXA7, TRIM5, LYRM4, NLRP3, SIRT1, TLR6, TBCCD1, SP2, INPP5D, RSKR, PARP6, NOP10, SBF1, UBLCP1, TMOD1, NOS1AP, MTHFD1L, NETO1, SIN3A, ISCU, RAB24, SIX4, OR2T1, TCIM, LYST, PLA2G4F, PYHIN1, IKZF1, PTK2B, STX2, NCOA5, ONECUT3, LDB2, NCBP1, TARDBP, SKIC2, TREX1, MICB, IL22, TRIB1, LTF, POU3F3, NF2, IL1A, TAF11L6, RAB5C, NOX1, MAGI2, RRAGA, PDXP, RPS10, RACK1, LIPC, TNFRSF18, SPDYA, ULK3, VMA12, TMX2, PRTG, OR9G9, SH2B3, TRIM72, MNDA, RUNX1, PIK3R3, PDE4B, KIF3B, TUNAR, SFXN4, ZWINT, INTS7, TMEM150C, SCNM1, MAP1S, PLVAP, MFSD12, ROBO1, SYT1, SCNN1G, NCOA2, STRN3, TTLL8, SFRP4, MICU1, MME, IGFBP1, SPANXA2, SAXO1, LARP1B, MAP3K13, NPM1, TFE3, JAK1, SCAMP1, IL17RC, UBE2F

Column: peerj-13-20467-s006.xlsx-c5_go_v2023_2_Hs_symbols-Unnamed_747
Genes (207): TRIB2, PLA2G5, SYNM, RARS2, OSM, IGFBP2, TNFRSF21, TFEB, PARP8, MAPK1, GRK1, MOB4, SLC1A2, TBCD, SLC1A5, MECP2, MEIOB, PHLDB2, YES1, PHB1, MOB3C, MYBPC3, OR13C8, MICU2, OR2T10, RAB26, KIAA0319L, ZNRF2, IL18, TAF11L14, TOMM20, SLC4A2, CDC50B, MYB, SYT10, ICAM1, TBCB, POLR2E, OR9G1, SPG11, MORC3, MICU1, SLC2A5, NCBP2, SLC7A5, SH3PXD2A, ROBO4, SPANXB1, RO60, TDG, SFXN4, MAP3K4, SBDS, STRN4, TRIM58, TAF11L7, TERF2IP, TNS2, RCAN3, PAX6, RAC1, IFNL1, ZNF703, LIPE, SELP, TNF, SLC25A42, NPPA, SHMT2, RARA, SCAPER, KMT2A, KRT37, IGF2BP2, IZUMO1R, SFXN5, PIAS1, IBSP, MYO18B, LTN1, NFATC4, IRAK1, RALY, USB1, IL1B, SKP2, PTK2, PTPN3, PANK1, SEMA3E, TREM2, JAK2, SNCA, SENP7, NCOA5, WNT5A, NMD3, LRP5, TTLL9, QRICH2, TWF2, NMB, SHPRH, MTHFR, SLC71A1, RPS5, NOX5, LILRA2, TRAF2, RUFY4, TMEM163, SNAPIN, OR9I1, SHH, TBX2, MSH5, PTK6, PLPP7, NPAP1, NETO2, HPGD, INSL3, MALT1, ZFAND2A, PSEN1, PIP4K2C, USP37, ING2, SLC6A8, LYRM7, MRPL48, MLST8, ITK, SSTR4, RPS11, WNT1, SERPING1, INPP5K, RUNX1T1, TMEM119, RBBP7, SPACA5B, NCOA6, KIF5A, SMAD3, MAP2K1, IL23A, HOXA9, PDGFC, NR5A1, TXNDC2, TENM4, SP3, MCM6, PER2, PLA2G10, IGHMBP2, PPCS, PMS2, IL10, SEC61A1, RTL4, RAB6A, TRMT10B, TMOD2, PIK3R5, ITGA5, SCFD1, LARP4B, UMOD, IFT54, ROCK1, SEMA3C, PIK3R6, ZDHHC5, TBXT, PLA2G4C, SIRT1, NUMB, SDE2, ISL1, RPTOR, SCAMP2, PID1, SKI, PHF10, SAPCD2, SOD2, KLRB1, UBE2G1, NMUR2, PLXNB2, LTC4S, HIF1A, LEF1, NUSAP1, GFI1, M6PR, SEC24B, RMI2, NOP14, PLA2G4F, NR1H4, NUB1, TMEM203, KRTAP7-1, RYK

Column: peerj-13-20467-s006.xlsx-c5_go_v2023_2_Hs_symbols-Unnamed_748
Genes (209): ZBTB7A, TDP2, RBM24, KIF5B, SNCAIP, MORN4, SCP2, ITM2A, PLA2G4D, NPRL2, MAPK14, PMEL, SLC9A8, NPC1, LYPLA2, PIF1, PLA2G6, MSTN, SFXN5, PDGFD, INSR, ZNF800, RCC2, TNR, MPV17L2, ICAM1, KLRC1, SHANK3, MYLK2, IFNL2, MRPL49, ROCK1, SAMD8, SDCCAG8, SIAH1, UBE2G2, SLC10A3, GFPT1, OR2T11, PCNA, PSG11, NCCRP1, TBCD, PICK1, PJA2, TMEM165, MTMR2, SPAG1, SELENOK, MID1, TAF11L8, NEU3, LCT, RAB7A, SSTR5, GRK2, SLC30A1, OR9G4, WNT7A, SPATA16, SEMA7A, SMAD4, MYD88, SH3RF1, RARS1, NUS1, SPI1, TXNDC8, IKZF3, RABGEF1, KRTAP8-1, OR13C9, TSC1, SOX10, RBPJ, TCAP, JAK3, IRAK4, NMBR, TBX20, OR9K2, IL1A, IL18BP, TNFSF10, JAG1, ZFAND2B, MAP2K4, PPARG, LVRN, LEO1, PUM1, MED1, SLC6A9, MAP2K2, USP44, RAB27A, MACF1, PTN, SIRPA, NFIB, RAP1GDS1, NCOR1, MYO1E, ITM2B, TRIM6, SET, KRT38, PPP2CA, NME1, TRIB1, PANK2, RPL10, PHF12, TNFSF11, SIRT2, PNP, TMEM38A, NRDE2, STX3, UBB, MLXIPL, LILRA4, KMT2D, SYT11, HPN, PIWIL2, VARS1, KIAA1755, SLFN11, SEMA3D, LIPF, SLC1A3, PAX7, ID3, SFPQ, SEMA3F, UNC119B, SCARB2, ING3, HOXB1, SPACA6, PIK3R6, NNT, TCEA2, MEIOC, CIMAP3, INS, TUBA1A, MAP3K5, TFEC, TNF, MCM7, PLA2G5, ZNFX1, OSR1, PES1, SCAMP3, SP4, SEBOX, SEPSECS, TRPC5, TEX12, IL2, RPS6, RSU1, SLC22A16, TAF11L2, NOP56, RNASEH1, TP53INP2, SLC71A2, SCIN, WNT2, NUDT1, TRAF3IP2, RTN4IP1, TOMM20L, SEMA3A, RPS12, RACK1, SLC12A5, IGFBP4, POLR2F, ZNRF3, MSH6, OBSCN, TRIB3, PHB2, NR1I2, TMOD3, ITGA2, LRP8, SAMHD1, RUNX3, PLA2G3, IGF2BP3, IL23R, SMAD3, RP1, HMGB1, MACC1, TESC, PTK7, TNPO1, MICU3, NPHP3, SIGLEC10, NCOA7, TCERG1

Column: peerj-13-20467-s006.xlsx-c5_go_v2023_2_Hs_symbols-Unnamed_749
Genes (209): ITM2B, TRAF5, TMEM175, MPDZ, TRAF6, GRK3, MIF, NF2, PINK1, OR2T12, MAP2K5, NR1I3, RASA3, SELENON, JTB, MAP4K2, ROCK2, OGT, SBNO2, MSX2, MAPK3, STX4, JAG2, SLC34A1, TAF11L9, TNFSF15, LYSET, PIERCE1, IKZF5, LYN, LDHC, PIK3CA, MEIOSIN, MMD, PTP4A3, KRT39, RAB8A, TCF21, PPP2R1A, TOMM22, WNT2B, TNFRSF10A, ZNRF4, TMEM38B, PHACTR4, SEMA3G, TECTA, RXRA, TRIM21, TAF11L3, NOL3, IQCJ-SCHIP1, PIK3CB, PANK3, OR9Q1, LIPG, LILRB1, SPACA7, SLC9C1, PHF14, RP1L1, MTPN, TUBA1B, MEF2C, RCSD1, KNTC1, MLEC, SPOP, SBK1, NRL, MYOCD, SCAMP4, TEX15, TSG101, IRF3, SPATA19, RAB27B, SP5, ID1, TRIM68, SMO, PLA2G6, SOX11, ZFAND3, IL18RAP, NPNT, SNCG, IGFBP6, HMGB2, NOP58, PSG2, OR13D1, WNT7B, TPP1, TOR1A, ITGAM, LRRC17, INSL5, PAX8, NPTN, MYO1C, SETBP1, TNFSF13B, RBM3, SMARCA5, SHB, SH2B2, PLA2G7, TXNRD3, IL20RA, TNPO2, PKN1, IDE, KLRC2, MYO10, SYT12, NMUR1, POLR2G, ZDHHC17, SLC22A6, MSX1, NFKBIZ, RPS3A, SLC8A1, POLR3B, MAP3K7, SEMG1, SERPINA1, RPS13, RYK, PML, NCOR2, UBE2H, SIRT7, MRE11, SEC16B, MEF2A, NCOR1, PDGFRA, MRPL50, USP47, PHLDB2, HOXB13, SMAD4, UCHL1, TELO2, NMI, ZNRF1, IGFBP5, NUDT10, SIAH2, SPIDR, NPIPA1, SLC1A2, KIF5C, PTN, TMOD4, IFNL3, RAD9A, RECK, SELENOF, SMAD7, RARS2, NDFIP1, HRAS, ING4, LGR4, RACK1, IL24, GFPT2, MAFF, TCAP, STAT1, PCOLCE, TSPAN32, TESPA1, TCHP, TRIM5, ITM2C, RPS6KA1, SHROOM2, SCARF2, PUM2, MACIR, SIRPB1, PLAA, TBX3, SEMA3B, RNASEH2A, SIN3A, PLA2G4F, SLC11A1, KIDINS220, SEMA3E, OBSL1, KRTAP9-1, SETX, OR9G9, VARS2, RTN4R, PPARGC1B, PKIB, IL1B, USH1C, SLC22A2, SDC1, OSR2, MCRS1, TGIF1

Column: peerj-13-20467-s006.xlsx-c5_go_v2023_2_Hs_symbols-Unnamed_750
Genes (208): LIPH, IGSF11, HRG, SKA1, RBM24, MYO5A, SLC11A1, PAX9, LDHD, IL1A, RDX, KRT4, TMEM64, PNLDC1, OR9Q2, MAPK8, USH1G, SMPD1, MAP3K11, KLRC3, IRF7, SF1, ITGAV, TRIM27, SLC26A3, KALRN, PIK3R1, TRAF3IP2, LILRB4, OTX1, ZFAND4, SEC24A, OR9I1, PPP3CA, MRNIP, TBX4, RXFP1, SELENOP, SLC12A3, TECTB, KIFAP3, INCA1, NSD2, TAF12, SIRT1, SDC4, IQGAP1, SPACA9, GFUS, NHERF1, NDFIP1, IDE, SP6, NCOR2, SIDT1, TPBG, IL12B, TCP1, ZNRF4, TRPV4, MYDGF, MMD2, NAA15, SIRPA, SV2A, TNFRSF10B, RBM4, SLAMF1, PPEF2, PYCARD, ONECUT1, PITX1, S1PR3, PLAA, PLA2G3, ITPK1, PKNOX1, WNT3, SH2D1A, MT3, RELN, TMEM179B, PTPRM, TENM1, NDFIP2, TAF11L4, OR2T2, TRIM72, RPS6KA3, SLC36A1, KPNA3, SBK2, MAIP1, ZEB1, NOD1, NUDT11, PHB2, NR1H4, SEMA4A, TOMM34, NOP9, PLA2G7, PLEKHG4, TCHH, MMGT1, RPS6, MFSD2A, ZRANB1, STAT2, TRAFD1, KIF13B, POLR2H, PLA2G5, PCOLCE2, TNFSF14, WRN, MEAF6, NOS1, POLR3C, SMARCC1, ING5, SMARCAD1, SOX12, GRK4, UBE2I, IQGAP3, SPATA2, NGFR, TUBA1C, MAP2K6, JAK1, SETD1A, RXRB, MINK1, SCIN, PANK4, PSG5, SERPINA3, SLCO4C1, RPS14, MAEA, PIK3AP1, SEMG2, IL20RB, SLC8A2, PHF19, PDK2, RP2, SPOPL, TMSB10, PTPN1, MYO15A, MSX2, SEMA3C, RORA, MEGF8, TFE3, NPIPB3, MPP1, XIRP2, SPO11, SEMA3F, SMAD7, SHH, OR13F1, TSNARE1, SNF8, NR2C1, UGT8, USP8, TEX264, SLC25A22, PIEZO1, MERTK, TUSC2, IDO1, TRIAP1, SCGB1A1, TCF23, TYRO3, SEMG1, LHX1, NPPB, TRIM71, TGIF2, LRRC8A, MAPK1, SLC23A2, MEF2C, PINLYP, TNPO3, RNASEH2B, M6PR, ITM2C, SYT13, SCAMP5, HMOX1, MAP4K2, ODAM, KRTAP9-2, IFNL4, IL25, MRPL51, HOXB2, MACROH2A1, RAF1, RAB8B, RAB31

Column: peerj-13-20467-s006.xlsx-c5_go_v2023_2_Hs_symbols-Unnamed_751
Genes (207): SIGLEC15, RPS15A, ITGB1, NOS1AP, RPS6KA1, YWHAZ, KLRC4, IFNLR1, TBX5, IL15, PLAA, POLR3D, SMPD3, ITPKA, PINX1, NSUN5, PLA2G5, TSC1, HOXB3, OR2T27, SLC25A25, SYAP1, ZEB2, RBP1, SCN1A, SP7, LIPI, KRTAP9-3, SIRT2, ONECUT2, NOD2, TRIM8, TFPI2, SNPH, KRIT1, TREM2, IL26, PIEZO2, SLC11A2, TAF13, KIF1A, IRGM, MMP9, ITCH, SDCBP, ODF1, TRMT10C, HRK, OR9K2, ZFAND5, TRIM37, WNT3A, SEMA3D, RPS6KB1, ZSWIM8, MPC1, MAP4K4, PTPN11, PIK3R2, IDH1, RERE, TMSB15A, IRAK1, MRPL52, MRPS27, ZP3, TMEM192, PPIA, INCENP, PHF21A, MTA3, KCTD20, SLC26A5, TMEM9, SEMA3G, HOATZ, MYOD1, TUBA3C, MEGF8, TGIF2LX, PAPSS1, TAF11L6, RAB32, MAP2K7, IFNAR1, SIDT2, SKA2, VCP, SAP130, MEIS1, STAT3, MAFB, IHH, TENM1, MALSU1, TNFSF18, RARA, MAPK15, RAB23, USH2A, SPACDR, MACROH2A2, RXFP2, NPPC, GRK5, NPM1, SETD1B, PTAFR, TSPO, SLAMF6, OTOA, SPATA20, IL2RA, SNAI2, LIMD1, SCARB2, SERPINE2, PNPLA2, OR13G1, PIK3CG, ULK1, JAKMIP2, MAP4, NDN, RBM4B, KRT40, SMURF1, SLIRP, MAPK8IP1, SBK3, SMC1A, UBB, TOMM40, IL1B, TRAF6, NHERF1, XRCC1, MTMR2, JAK2, SLC34A1, PYHIN1, NR2F2, TNFRSF11A, PDCD5, POLR2I, TFAP4, UCHL1, SLC36A4, NR2C2, PBX1, SELE, TPGS1, SF3A1, UBE2J1, RNASEH2C, SEC24B, LHX2, TEDC1, PLAAT1, NR4A1, REEP1, RAMP3, SOX13, RPF2, PLEKHG4B, PHF10, MFSD2B, SEMA4B, SENP6, NUDT12, TOMM20, RBM3, RXRG, MACO1, NHERF2, TGFB1, RAB9B, METTL14, SYT14, SPRN, SEMG1, GGCX, SPSB1, SH2D1B, SERPINE1, TCF25, OTX2, MPP2, SLC8A3, NAGLU, NDUFA13, IQGAP3, TENM2, TWSG1, LDLR, MECP2, PDK4, KIFBP, RPS7, PPP3CB, PLA2G10, INO80, MYF5, LRRK2, MYO19, PITX2, SLC26A6

Column: peerj-13-20467-s006.xlsx-c5_go_v2023_2_Hs_symbols-Unnamed_752
Genes (209): SELL, PLAAT2, SEMG2, KLRC4-KLRK1, HOXA5, SKP2, KRT5, LIPJ, TNFRSF14, OSBPL8, NUDT13, IL31RA, SLC39A9, MNAT1, TOMM40L, ZC4H2, UBE2B, IL27, HS1BP3, SKA3, HOXB4, NEUROD1, MAP3K10, PLAAT1, MAP6, SETD2, SEMA3E, RAP1A, OR13H1, RYK, RAB33B, SHB, SCYL1, SEMA4C, MAGT1, MYO1A, TREML4, SP8, PTK2, WNT4, METTL3, PNPLA3, RBM8A, NHERF4, GRK6, TEDC2, TUBA3D, SOCS1, RNF111, OR9Q1, TTPA, OVOL2, RABAC1, TTBK1, RBP4, PBX2, MRPL53, JAKMIP3, MSN, MYF6, MPC2, TNFSF4, SLC8B1, TPRG1L, IFT88, RRAS, SDCCAG8, ULK4, ITFG2, PKD1, S100A12, TGIF2LY, MTNR1B, NAXE, KIF20B, TGFBI, SLC10A1, ULK2, VPS4A, RPS6KB2, SEMA4A, NRG1, USP26, RBM4, SESTD1, QRICH2, RPS16, TRIM10, NDUFA13, MED1, LEP, TGFBR2, PLAUR, SIN3A, PITRM1, SLC12A1, SEPTIN1, MYOG, NR2E1, MTBP, TMSB15B, IL11, NKD1, VMA12, TAF1L, LITAF, MEIS2, TXLNA, NODAL, TRMT2A, TRIM40, KRT1, PHF24, IRAK3, NPR1, LHX3, XRCC3, PHIP, PIK3CA, TRIP4, RPS6KA3, TAF11L7, PIK3R1, TESK1, SLC38A1, TBX6, SIRT4, KDM4D, SYN1, OTOF, SNAP25, NOS3, IL38, MAPK3, MEIS1, SPATA22, GGT1, SCOC, MAGEA3, PAPSS2, REEP2, JAK3, KRTAP9-4, SERPINF2, RPGR, IQSEC1, ZYG11B, ODF2, OR2T29, SMURF2, SPAG17, PRDM9, SLC26A6, ITPKB, POLR3F, SMC1B, STAT4, MAPK8IP2, KIRREL3, MPST, PDE8A, PDPK1, IER2, TFDP3, RFX4, TCF3, MAOA, ZP4, RAB34, SLAMF7, NTRK2, PLIN5, SLIT2, IL17D, SOX17, TOMM20L, SNX19, PLA2G2A, LSM1, ZFHX3, UBE2J2, SELENOK, RASIP1, SLC25A33, SLC26A7, IMPACT, ING1, PTPN12, SAP30, IRS1, PPM1E, TMPRSS3, NONO, SPSB2, POLR2J, PLK5, SLC33A2, PIKFYVE, IFNW1, ZFAND6, INO80B, MAFA, ITGB1BP1, NR0B1, MAPK1, SF3A2, NRM, SQSTM1, SCN1B

Column: peerj-13-20467-s006.xlsx-c5_go_v2023_2_Hs_symbols-Unnamed_753
Genes (204): PIK3R6, RPS17, RAB35, UNC5CL, SP9, RCN3, MUL1, PDGFA, MUC1, TSC1, SLC10A2, UNC13A, OR9Q2, MRPL54, MET, TRIM32, RPS6KB1, MAIP1, OR2T3, ZDHHC12, MEF2A, SPAG6, SPSB3, IL17F, S100A1, SLAMF8, KDR, PLCB1, MFGE8, LIPK, POLR3G, ITPKC, LEPR, TMSB15C, KRTAP9-6, NR2E3, SLAMF1, NOS1, PLOD2, SNCA, QSOX1, MAGEF1, KLRD1, TERF1, PARG, INCA1, OR13J1, UBAP1, SEC22B, RC3H1, RFX8, TBXA2R, SLC5A5, MYO1B, SETD3, SIPA1L3, SETD4, SOCS5, TOMM22, PBX3, PPM1F, SLC12A2, RAP1B, MYH11, CIMAP1A, OTOR, NHS, OSGIN1, POLR2J2, PLAAT3, REEP3, JAM2, UBE2K, S100A13, TXK, RAC1, HOXB5, MAPK12, KIF26A, NSA2, KIT, IRS2, IL15, SLIT3, HOXA7, TCF7L2, SEMA3F, TMPRSS6, MAP3K11, TGM2, MOB1A, TGM3, RBM4B, SCN2A, KRT6A, JAM3, SNAPIN, TMEM208, NEIL1, SF3A3, ITPR1, RPS7, KRT10, SEPTIN1, SNX4, TNFRSF18, SYT15, SKP2, SCYL2, PLA2G2D, IL4, TNFSF9, NUDT15, TOMM5, TREX1, GRK7, RASSF2, PRKRA, SMC2, MT3, NPR2, NEUROD2, SHLD1, TF, WNT5A, LHX4, NEDD4, SEMA4D, PDX1, PKIA, PIN1, SLC29A1, SFXN1, PHOX2B, SRC, HSF1, TRMT6, TAF11L8, MZB1, USP9X, MAOB, PTK7, MPP7, ITGB2, PNPLA6, IL1RAP, SERGEF, TRIP6, RPGRIP1, NTRK3, NOX1, IGF1, TUBA3E, TRIO, SYNDIG1, PHF6, RNF113A, XRN1, ZFHX2, SLC34A1, TFIP11, UBE2J1, PIK3CB, SOX2, TYK2, THAP1, IRF1, SLC38A2, PLP1, RSPO2, MAP6D1, NRP1, NOP53, MESP1, SLC60A1, SAP30L, VPS4B, INO80C, TAF2, MST1R, ING2, P2RY1, SEPTIN4, MAN1B1, SPATA24, PLAAT2, SELP, LTA, NKX2-1, TEK, ZFP36, IQSEC2, MAPK8IP1, SEMA4B, SIRT6, STAT5A, PTPN18, SLC39A12, NUCLEOLIN, MAPK9, IL3, PKD2, SLC9A1, LMBR1L

Column: peerj-13-20467-s006.xlsx-c5_go_v2023_2_Hs_symbols-Unnamed_754
Genes (206): MR1, LTBP3, SNF8, MAN2A1, SEMA3G, SCN4B, UACA, KIF5A, HOXB6, MAP7, NSRP1, SEMA4F, S100A10, OXSR1, OR14A16, MTMR2, NEDD4L, IGF1R, SMAD4, PAF1, SLC6A1, SPAG8, TMEM230, MRPL55, SNX6, PKIB, PARK7, PLOD3, ING3, TNN, NSD1, PPP1R14A, PDGFB, PIK3R1, PIAS1, MAP1LC3B, SPDEF, ISL1, POLR2J3, KRT5, RSPO3, TRIL, UBE2I, SLC10A3, OR2T33, HSH2D, LMNA, NPR3, METRN, MAL, THAP10, RRM2B, ZFP36L1, UBR2, LIPM, TMTC4, ZFHX3, NUDT16, UBE2L3, TFPT, THPO, SPSB4, MEF2B, SELPLG, SLAMF6, LGALS8, JAK1, NEUROD4, TAF3, NOS1AP, IL4R, NRXN1, SLC2A2, IL17A, RAB37, TRIM58, NADK, KRTAP9-7, TNFRSF1A, MAPK8IP3, TYRO3, RAPGEF2, NELFA, MALT1, MAP3K12, PTPN11, VRK1, MYO1C, SOX4, UNC5A, SHLD2, IL36R, WNT7A, INO80D, PLAAT4, SLC12A3, RPS8, SETD2, SIRT1, KHK, PKDCC, TSC2, PLAAT3, SIRT7, SF3B1, RBM8A, PDXP, KLC3, SYT16, PLCE1, MUS81, LHX5, TAF11L9, SERP1, RHEB, OXER1, PBX4, HOXB9, IRF3, TOMM34, PJA2, NINJ1, VCAN, XRN2, NCOA6, TUBA4A, SLC44A4, CIMAP1D, PLA2G2E, RB1, SYNE1, RARA, SLC39A9, REEP4, SETD4, TRPV4, STAT5B, SLC9A2, MYC, KBTBD8, TCF21, NR2F1, SNCA, SLFN11, NOS2, PTPN2, SARS1, TRPV1, SCYL3, NOX5, MT3, KLRK1, SLC71A1, SETD6, PLPPR4, SEMA4C, PIDD1, TOMM6, TRMT61A, SGK1, RNF138, SMC3, IL18, GRPEL1, RPS19, TCFL5, NTS, IQSEC3, S100A2, TEKT2, SPATA25, PRMT2, PNPLA7, JAM3, SOD1, USP17L2, JAK2, TERF2, OTOS, THBS1, SLC60A2, RPGRIP1L, KRT6B, NKX2-2, SLC38A3, TMSB4X, RFX6, TGFB2, MAPK14, SELP, RAB26, PINK1, RC3H2, SREBF1, POU4F1, MAPT, MYH3, SDF4, RACGAP1, ING2, IL31, SLAMF9, ITGB3, SEPTIN12, ZDHHC15, MOB1B

Column: peerj-13-20467-s006.xlsx-c5_go_v2023_2_Hs_symbols-Unnamed_755
Genes (206): LGMN, STIP1, SKP1, ING4, TMEM25, PTPN3, SEMA4A, TERF2IP, PINX1, MBP, SEMA4G, SESN2, RAP1A, PNPLA8, PLAAT4, MAPK15, SLC4A10, NAMPT, NUDT17, TUBA4B, NIPSNAP1, NDNF, MAP3K5, SYT17, TENT5C, SREBF2, PTPN2, TRMT61B, JKAMP, SAV1, RARB, MGAT4D, SELENOI, SETD6, SNRNP70, P2RX2, SPATA31A1, UBL4A, RGN, VEGFA, WNT7B, NR2F2, OR2T34, TGFB3, TAF12, PIAS3, SPAG9, THY1, RBM24, THOC1, YBEY, NPPA, MOB2, SHLD3, PLCB1, PPP1R14B, PLP1, SEMA4D, SNF8, PIN1, IRAK1, SMARCA2, POU4F2, SLAMF7, MEF2C, SORL1, ZFP36L2, PLCG2, MAN1A1, JAK2, SGO1, KRTAP9-8, MAPKAPK2, MYBBP1A, LMO3, SLC6A4, RNF168, LIPN, PARP1, PLPPR5, KIF5B, THBS2, MFSD8, MS4A2, SHARPIN, TCP10L, MTOR, SLC38A4, STAT6, HRAS, RPS19BP1, TSG101, MRPL57, RPS9, NOTCH2, TNFSF11, PCBP1, RPL10, POLR2K, TYROBP, IGF2, TMSB4Y, SMAD5, IL6, TOMM40, PIK3C3, NSMF, TOMM7, UCHL1, KCNA5, PKIG, MAP7D1, IRF4, RASD2, NPRL3, SLC12A4, PLAAT5, LAMC1, ING5, OR14A2, TRIM11, SEPTIN14, SLC30A1, MYO1D, TSHZ3, MAP3K20, GGT5, SOX5, S100A3, SYNGAP1, ITLN1, RC3H1, IL1B, SMC4, METTL14, NKX2-5, LTF, SLC11A2, UNC5B, METTL3, KMT5B, PLA2G2F, HOXB7, HSP90AA1, P2RX4, SF3B2, OPA1, KIF14, PLA2G10, RRN3, JAML, TNR, MYLIP, NSUN3, TRPM2, KLF4, MTA1, SHROOM2, UBXN1, LIF, TNNI3, SERPINB1, NOS2, THAP11, SLC3A2, ZFHX4, RAB38, GRPEL2, NEDD8, PELI1, SPI1, IL21, MAMDC4, PAGR1, ZDHHC2, IL32, PDGFC, RHOA, TAF4, NELFB, MYH6, SKIC8, SETD2, IL17B, NTSR1, S100A12, RCC1L, SLC10A4, UBE2L5, SCN5A, SOX11, VDAC2, KRT6C, MAP2K1, PRMT5, OXGR1, NEUROD6, WAC, INO80E, RELA, ITGA1, TSKS, SLC9A3, RAB39B, TCF7L2, RUNX1
